Paper: PMC4484731
Gene lists read by software from the paper's tables and supplementary files (Rummagene). Names were converted to human gene symbols, whatever the organism studied; row order is not kept.

Column: v1.xml-TABLE_3-Unnamed_6
Genes (5): ANKFN1, CSMD1, SLIT1, SPINK14, TET2
